Gene lists read by software from the paper's tables and supplementary files (Rummagene). Names were converted to human gene symbols, whatever the organism studied; row order is not kept.

Genes (16): FOXO1 ATP1B1 SMG6 LRP1B FAM76B MROH1 ITGA2 ZNF469 KIF1C LOX FNDC3B CEND1 COL5A1 KLF5 EIF3A SMAD3
Column: 42003_2021_1784_MOESM6_ESM.csv--Gene
Caption: Supplementary Data 17

Genes (27): TFAP2B COL5A1 SMAD3 FOXO1 ALDH3A1 FAM76B ATP1B1 RAB11FIP4 STK35 CD46 KLF5 COL1A1 GALNT6 KIF1C ITGA2 SKAP1 ZNF469 LOX MRPS14 FBXW5 TIPE3 FNDC3B ACTL7B NDUFAF6 PIDD1 EIF3A RORA
Column: 42003_2021_1784_MOESM7_ESM.csv--Gene
Caption: Supplementary Data 18

Genes (20): KLF5 TFAP2B ATP1B1 ZNF469 EIF3A FNDC3B LRP1B SMAD3 FOXO1 FAM76B FBXW5 COL5A1 CEND1 SMG6 PIDD1 MROH1 ITGA2 COL12A1 KIF1C LOX
Column: 42003_2021_1784_MOESM3_ESM.xlsx-Supplementary_Data_2-Unnamed_3; 42003_2021_1784_MOESM3_ESM.xlsx-Supplementary_Data_3-Unnamed_3
Caption: Supplementary Data 1-14

Genes (11): HOXB1 GATD1 SMAD3 ENO3 CAMTA2 C8G EPS8L2 COL12A1 PNPLA2 SLC52A1 PIDD1
Column: 42003_2021_1784_MOESM3_ESM.xlsx-Supplementary_Data_5-Unnamed_4
Caption: Supplementary Data 1-14

Genes (12): TP53INP1 ALDH3A1 LOX MAP2K5 PIDD1 CD151 SLC25A15 STK35 GALNT6 SMAD3 KIF1C NCEH1
Column: 42003_2021_1784_MOESM3_ESM.xlsx-Supplementary_Data_6-Unnamed_3
Caption: Supplementary Data 1-14

Genes (6): LAMC1 TCF4 ATP1B1 KANK4 CFH SLC25A22
Column: 42003_2021_1784_MOESM3_ESM.xlsx-Supplementary_Data_7-Unnamed_1
Caption: Supplementary Data 1-14

Genes (20): SMAD3 RPLP2 MOCS2 DPH1 HOXB9 SLC52A1 KLF5 SMG6 CEND1 SLC25A22 LOX GP1BA PIDD1 HOXB1 INCA1 GATD1 SNED1 FOXO1 KLF4 BANP
Column: 42003_2021_1784_MOESM3_ESM.xlsx-Supplementary_Data_11-Unnamed_2
Caption: Supplementary Data 1-14

Genes (6): RNF167 SPPL2A PIDD1 CLIC3 SPAG7 NANOS1
Column: 42003_2021_1784_MOESM3_ESM.xlsx-Supplementary_Data_12-Unnamed_1
Caption: Supplementary Data 1-14

Paper: PMC7921564
